Paper: PMC4382932
Source: Rummagene, which extracts columns of genes from supplementary tables. Genes are given as human symbols even where the study used another organism, and not in the table's order.

Column: 13071_2015_715_MOESM2_ESM.xlsx-S2_up-regulated_genes-Unnamed_1
Genes (524): ABHD11 ABHD8 ACKR3 ACOT7 ACTB ACTR3B ADA ADAM19 ADAM8 ADAMTS2 ADIRF ADORA2B AK1 AKR1B1 ALDH3B1 ALOX15 ALOX5AP AMY1A ANXA8 ARHGAP33 ARID3A ARL15 ARMC6 ARMCX6 ASB6 ASF1B AURKB AVIL B4GALT4 B9D2 BBLN BCAS4 BCAT2 BCL6 BEX5 BLOC1S3 BLVRA BMP6 BRAT1 BRCA1 BUB1B BUD31 C11orf96 C15orf61 C16orf54 C22orf15 CACNB1 CALHM2 CAMK1 CAP1 CARMIL1 CBLC CBR3 CCDC106 CCDC71L CCER2 CCHCR1 CCL3 CCL4 CCNA2 CCNB1 CCNB2 CCNF CD1E CD247 CD300C CD84 CD86 CD93 CDC20 CDC42BPG CDC6 CDCA2 CDCA4 CDCA8 CDH11 CDKN2C CENPA CENPH CENPK CENPP CENPT CENPV CENPW CEP131 CFAP141 CH25H CHAF1B CHRNB1 CHST14 CHTF18 CITED4 CKAP2 CKB CKS2 CLDN16 CLDN6 CLDN7 CLEC10A CLIC2 CLSPN CNN1 COL16A1 COL1A1 COL1A2 COL6A3 CPXM1 CRABP1 CRABP2 CRELD2 CSF3R CSGALNACT1 CSKMT CSRP3 CST6 CSTB CXCR2 CYB561D1 DACT3 DAGLB DCLRE1B DDX11 DENND6B DEPDC1 DHRS13 DIAPH3 DIPK1C DLGAP5 DLK1 DNAJB5 DND1 DPYSL3 DRC1 DTYMK DUSP10 DUSP9 DYNC1LI2 DYNC2I2 DYRK3 ECT2 EEIG1 EFEMP1 ELL3 ELN ERICH2 ERICH4 EVI2A FAAP100 FABP3 FABP6 FAM13A FAM209A FAM219A FAM3A FANCC FANCD2 FANCE FANCF FARP2 FBLN1 FBLN2 FBXL8 FBXO5 FCHO1 FEN1 FHIT FHL1 FHL2 FHL3 FKBPL FLNA FNDC10 FNDC4 FOLR2 FOXP4 FRMD1 FTCD GALE GCOM1 GDF10 GDF15 GDPD3 GINS1 GINS2 GJA1 GJA5 GNA12 GPR19 GPRC5B GPX2 GPX3 GSDMB GTSE1 H1-6 H2AC14 H2AC15 H2AZ2 HBB HCN2 HHAT HID1 HJURP HLA-DQB1 HLX HMMR HP HS3ST1 HSF2BP HSPA12B HSPB2 HTRA3 IER5 IGFBP5 IGFLR1 IGLL1 IGLL5 IL18BP IL1R2 IL27RA INCENP INHBA INSYN1 IQCC IQCJ-SCHIP1 ISLR JMJD7 JUNB KAZALD1 KCNMB1 KCTD15 KIF20A KIF22 KIF2C KIF4A KIFC1 KIFC2 KRT16 KRT5 KRT79 KRT80 KSR1 LARGE1 LARGE2 LAT LENG9 LGALS9B LGALS9C LILRA2 LIMD2 LIPG LMOD1 LPCAT1 LRRC24 LRRC8E LRRN2 LRWD1 LTBP3 LTBP4 LUM LXN LYRM4 MAFF MAGED4 MANF MAP1S MAP3K10 MAP3K8 MARCKS MAZ MBLAC1 MFAP4 MFHAS1 MICALL2 MIPEP MIS18A MKI67 MMP19 MRC2 MSLN MUSTN1 MUTYH MYG1 MYL9 MYO19 MZB1 NCAPD3 NCAPG NCAPH NCF1 NCKIPSD NCR3 NEIL3 NEK2 NES NFAM1 NFKBID NHLRC1 NHSL3 NNAT NOL3 NOS3 NOTCH3 NPDC1 NPR1 NSD2 NT5C NT5DC2 NUP62 OIP5 ORAI2 P3H3 P3H4 PALD1 PARM1 PARVB PDZK1IP1 PF4 PGP PHLDA1 PI4K2A PIK3IP1 PIM1 PIM2 PKN3 PLA2G15 PLA2G2A PLA2G6 PLAUR PLD3 PLD4 PLK1 PLP2 PLPPR2 PLTP PMP22 PNP POLE2 POP4 PPM1M PPP1R26 PRC1 PRDX2 PRICKLE4 PRKAG1 PROCR PRR5L PRX PSD PSMC3IP PSRC1 PTRH1 PUSL1 PXDN RAB3IL1 RAB6B RACGAP1 RAD51 RARRES1 RASL11A RASL12 RCN3 RECQL4 RELB RELL1 RFLNA RGS18 RHBDF2 RHBDL1 RHOD RNASE6 RNASEH2A RNF122 ROBO4 RPH3AL RPL10A RPL37A RPP38 RRAD RRM2 RSAD1 RSPH9 RTN1 S100A1 S100A12 S100A8 S100A9 S1PR1 S1PR2 SACK1D SAMD1 SAP130 SAYSD1 SCARA3 SCN2A SCO2 SCUBE2 SELP SEMA3B SEMA6B SERPINB8 SERPINH1 SFT2D3 SGO1 SGSM2 SH3KBP1 SHCBP1 SKA1 SLA SLAMF6 SLC16A3 SLC1A5 SLC23A3 SLC25A29 SLC25A38 SLC25A45 SLC26A6 SLC27A1 SLC27A4 SLC2A3 SLC33A2 SLC39A4 SLC43A2 SLC43A3 SLC47A1 SLC47A2 SLC66A3 SMAGP SMARCD3 SMG7 SMKR1 SMTNL2 SORT1 SOX4 SPC25 SPEG SPNS2 SPON1 SPPL2B SRM SRPX SSBP4 SSTR5 ST6GALNAC4 STING1 STMN1 STXBP5 SYDE1 SYNPO SYTL2 TACC3 TAGLN TAGLN3 TAMALIN TBC1D10C TCAF2 TCOF1 TEDC1 TELO2 TENT4A TES TGFB1 TGFB1I1 THBS2 THYN1 TICAM1 TIMP1 TK1 TLE3 TLNRD1 TLR4 TM4SF20 TMEM129 TMEM131L TMEM132A TNF TNFSF12 TNFSF14 TNNI2 TONSL TPPP3 TPST2 TREM1 TREM2 TREX2 TRIP13 TROAP TRPV2 TSPAN11 TSPYL2 TSSC4 TTC36 TTK TTLL1 UBE2C UBE2S UCHL1 UCK2 UNC13D UNK UPP1 URB2 USB1 USHBP1 VANGL1 VSTM5 VWA1 VWF WDR54 WDR62 WFDC1 WRAP73 XKR8 XRCC3 YPEL1 ZBED4 ZBTB35 ZCWPW1 ZFP64 ZNF219 ZNF367 ZNF575 ZNF668 ZRANB3 ZSWIM9

Column: 13071_2015_715_MOESM2_ESM.xlsx-S3_down-regulated_genes-Unnamed_1
Genes (32): ATP5PO CLMN CMPK2 CYP2J2 CYP4A11 CYP7A1 DPP4 DRAM1 FMO2 GHR GSDMB HERC6 IFI16 IFI27 IFI44 IFIH1 IFIT1 IFIT5 LRIG2 MET MX1 PCMTD1 RBM19 RIGI RPS6KA5 RSAD2 RTP3 SLC2A2 STAT1 TNFSF10 VPS29 WRAP73

Column: 13071_2015_715_MOESM3_ESM.xlsx-S8_GO_molecular_function_down-Unnamed_6
Genes (10): CMPK2 CYP2J2 CYP4A11 CYP7A1 FMO2 GHR MET PCMTD1 SLC2A2 VPS29
